Gene lists read by software from the paper's tables and supplementary files (Rummagene). Names were converted to human gene symbols, whatever the organism studied; row order is not kept.

Genes (7): ZNF460, EGR3, E2F6, EGR2, EGR1, EGR4, TFDP1
Column: fmed-09-870244.nxml--Unnamed_0
Caption: the JASPAR database, including ZNF460, Spi1, EGR1, EGR2, EGR3, EGR4, TFDP1, E2F6, and Plagl1 (**Table 2**)  Predicted transcription factor binding sites in the TNFSF11 promoter CpG-rich regionZNF460Spi1EGR1EGR2EGR3EGR4TFDP1E2F6Plagl1

Paper: PMC9058115
